Paper: PMC13781131
Gene lists read by software from the paper's tables and supplementary files (Rummagene). Names were converted to human gene symbols, whatever the organism studied; row order is not kept.

Column: sciadv.aeh6455_sm.pdf-25-Target
Genes (20): PEX14, HSPA6, DYNLL1, G3BP1, BAG3, TOMM20, PAFAH1B1, KIF5B, LAMP1, NDEL1, GOLGA2, HMOX1, TGOLN2, NDE1, DCTN1, DYNC1LI1, RAB11A, HSF1, GAPDH, DYNC1H1
